Source: Rummagene, which extracts columns of genes from supplementary tables. Genes are given as human symbols even where the study used another organism, and not in the table's order.

Genes (39): HTR2A ADORA2A CHRNA4 ADRA1A HTR1A HRH1 OPRD1 CCKAR SLC6A4 CNR2 CHRM3 PDE4D AVPR1A CHRM1 ADRB1 CNR1 ADRB2 MAOA NR3C1 AR PTGS2 HRH2 EDNRA ADRA2A KCNH2 SLC6A3 OPRK1 DRD1 HTR2B PTGS1 ACHE LCK HTR1B CHRM2 HTR3A OPRM1 PDE3A DRD2 SLC6A2
Column: mmc1.pdf-0-Unnamed_0

Genes (9): EDNRA CHRM1 DRD1 HRH2 CCKAR CNR1 HRH1 DRD2 CNR2
Column: mmc1.pdf-1-89ADRB1

Genes (11): HRH1 CHRM3 OPRK1 HRH2 CCKAR HTR1A DRD1 OPRD1 EDNRA CHRM2 DRD2
Column: mmc1.pdf-2-CNR195CNR2

Genes (10): CHRM1 OPRM1 DRD1 HRH1 CHRM2 CHRM3 HRH2 EDNRA DRD2 CCKAR
Column: mmc1.pdf-3-CNR2

Genes (17): DRD1 CHRM1 OPRD1 HRH1 DRD2 HTR2B OPRM1 HRH2 CCKAR CHRM2 AVPR1A HTR1A CNR1 HTR1B EDNRA OPRK1 CNR2
Column: mmc1.pdf-4-Unnamed_22

Genes (16): OPRK1 DRD2 CCKAR OPRM1 CHRM2 ADRB2 DRD1 CNR1 ADRA2A CHRM1 EDNRA ADRB1 HRH1 CNR2 HTR2A HRH2
Column: mmc1.pdf-5-ADRA1A

Genes (11): CHRM3 HTR2A EDNRA HRH2 CHRM2 DRD2 DRD1 CNR2 CHRM1 HRH1 CCKAR
Column: mmc1.pdf-6-59_CNR1

Paper: PMC11721219
